Gene lists read by software from the paper's tables and supplementary files (Rummagene). Names were converted to human gene symbols, whatever the organism studied; row order is not kept.

Genes (5): KCNH2, PTGS2, SERPINE1, SLC2A1, TNFSF10
Column: BMRI2013-601361.nxml--Gene_name
Caption: functions of TH/TR are mediated through downstream genes induction by genomic or nongenomic actions (**Table 1**)  Summary of the relevant TH target genes in hepatocyteErα●KCNH2GLUT1TRAILCOX-2TGF-βPAI-1

Paper: PMC3708403
